Paper: PMC6558619
Gene lists read by software from the paper's tables and supplementary files (Rummagene). Names were converted to human gene symbols, whatever the organism studied; row order is not kept.

Column: BMRI2019-4179617.nxml--ID
Caption: the reliability of our analysis. The top 10 DEmRNAs and DEncRNAs were shown in **Table 3**  The top 10 differentially expressed mRNAs and top 10 differentially expressed ncRNAsMUC5ACHTR6FAM135BC9orf50CDHR2ADAM21MMP26KRT31SFRP2FXYD4SSXP10LOC101929039LOC101927940LOC101928233LINC01091GP2LOC101930644LOC100505912RNA5SP324TMEM154
Genes (12): FXYD4 KRT31 ADAM21 HTR6 GP2 FAM135B TMEM154 C9orf50 MUC5AC SFRP2 CDHR2 MMP26
